Paper: PMC9946242
Gene lists read by software from the paper's tables and supplementary files (Rummagene). Names were converted to human gene symbols, whatever the organism studied; row order is not kept.

Column: pone.0281980.s002.docx-0-Scenario
Caption: study area, we tested the sensitivity of current density outputs with ten cost scenarios (**S2 Table**)  Movement cost scenarios used to compare across two landscapes with four cost categories.These scenarios were used to test the sensitivity of mean current densities to absolute values for movement costs and the range of costs. Correlations were calculated among the same 1000 randomly selected cells within pairs of movement cost scenarios using two study areas: a) east coast provinces and b) southern British Columbia.(DOCX)  Click here for additional data file
Genes (8): C12orf57 C2 C3 C4A C5 C6 C7 C9
